Paper: PMC5457906
Gene lists read by software from the paper's tables and supplementary files (Rummagene). Names were converted to human gene symbols, whatever the organism studied; row order is not kept.

Column: v1.xml-Table_2-Gene
Genes (16): FANCC, BRCA1, BRCA2, CHEK2, FANCA, FANCD2, ATR, FANCF, PALB2, BLM, CDK12, ATM, BAP1, MRE11, CHEK1, WRN
